Paper: PMC8021797
Gene lists read by software from the paper's tables and supplementary files (Rummagene). Names were converted to human gene symbols, whatever the organism studied; row order is not kept.

Column: fcell-09-636595.nxml--Gene
Caption: its target genes and can be a target to be regulated by other molecules (**Tables 2**)  Target genes regulated by STAT1 with biological function in ovarian cancer cellsCXCL10GPIIDOIFI16IL-18BPiNOSCD44/CD133/NANOG/OCT4Smad2TNFSF15xCT
Genes (6): TNFSF15, GPI, IDO1, IFI16, SLC7A11, CXCL10
